Source: Rummagene, which extracts columns of genes from supplementary tables. Genes are given as human symbols even where the study used another organism, and not in the table's order.

Genes (5): CASP8 RASSF1 RASSF5 TFRC ZMYND10
Column: 1471-2407-6-254.nxml--Gene
Caption: Primer Express 2.0 software. Primers used for NORE1A and BLU PCRs had been previously described[**3**]  Primers and conditions for RT-PCRsRASSF1ANORE1ABLUCASP8TFR

Paper: PMC1634754
